Source: Rummagene, which extracts columns of genes from supplementary tables. Genes are given as human symbols even where the study used another organism, and not in the table's order.

Genes (5): KEAP1, MED12, MTOR, NF1, NOTCH1
Column: CIN-15-2016-001-s001.docx-1-Genes
Caption: NCI-60 colon cancer cell lines varies significantly, from a few hundred to several thousand (**Supplementary Table 1**)  Supplementary Table 1. Relevant information on the NCI-60 colon cancer cell lines as obtained from the catalogue of somatic mutation (COSMIC) (http://cancer.sanger.ac.uk/cell_lines/cbrowse/nci).Supplementary Table 2. Correlation between cisplatin activity and amino-acid (AA) variants of NCI-60 colon cancer cell lines (for genes common with oxaliplatin). “X” symbol indicates that the AA variant is not correlated with drug activity. Other genes (not in common with oxaliplatin) for which the variant(s) correlate with cisplatin activity are: PI3KCA, CREBBP, FAM123B, HNF1A, NF2, and PRDM1.Supplementary Table 3. Correlation between carboplatin activity and AA-variants (colon cancer) (for genes common with oxaliplatin). “X” symbol indicates that the AA variant is not correlated with drug activity. Other genes (not in common with oxaliplatin) for which the variant(s) correlate with carboplatin activity are: ELF3 EP300; SETD2; ATRX CHEK2 SMC3; ERBB4 FLT3; PIK3CA; APC; CDH1; LIFR USP9X; BCOR CASP8 CREBBP CYLD FAM123B GNAS MED12 NF2 PRDM1 PTCH1 SMARCA4 TSHR.Supplementary Table 4. Summary of biological functions of the uniquely mutated genes for which the amino-acid changing variant(s) exhibits correlation with the activity of oxaliplatin or 5-FU or both for the colon cancer cell lines. The underlined genes are related with colon cancer progression from KEGG pathway (http://www.genome.jp/dbget-bin/www_bget?pathway+hsa05210).Supplementary Table 5. List of driver genes that exhibit non-synonymous mutations across the NCI-60 cell lines (see Figs. 1 and 2 in the Main text).Supplementary Figure 1. Venn diagram of the 188 unique genes for which the mutations were analyzed across the NCI-60 colon cancer cell lines. The number of genes is indicated inside the brackets for different categories.Supplementary Figure 2. GI50 data set and mean graph of PT-112 (NSC # 756765), as obtained from the NCI Development Therapeutics Program. Note that the GI50 data, only for the NCI-60 cell lines were used to calculate the z-scores of PT-112 in Figure S3.Supplementary Figure 3. Activity of platinum (Pt) based drugs (PT-112, oxaliplatin, carboplatin and cisplatin) and 5-FU across the NCI-60 cell lines for nine different cancer types. Drug activity based on the z-scores were determined from the growth inhibitory 50% (GI50) data (see Methods in the main text) across the 60 cell lines for 9 different cancer types: BR (breast); CNS (central nervous system); CO (colon); LE (leukemia); ME (melanoma); LC (lung); OV (ovarian); PR (prostate); and RE (renal) cancer. The shaded region indicates the z-scores for the seven colon cancer cell lines

Genes (10): ATR, EPHA3, KEAP1, MED12, MTOR, NF1, NOTCH1, PBRM1, SIN3A, TSHZ3
Column: CIN-15-2016-001-s001.docx-2-Genes

Genes (34): ARID2, ASXL1, ATR, AXIN1, BCOR, CARD11, CIC, EPHA3, HNF1A, IDH1, JAK3, KEAP1, KRAS, MECOM, MED12, MLH1, MTOR, NCOR1, NF1, NOTCH1, PBRM1, POLQ, PPP2R1A, RAD21, RB1, RNF43, SETD2, SIN3A, SMC3, SMO, TGFBR2, TNFAIP3, TSHZ2, TSHZ3
Column: CIN-15-2016-001-s001.docx-3-Gene_symbol

Paper: PMC4721683
